Paper: PMC6085558
Gene lists read by software from the paper's tables and supplementary files (Rummagene). Names were converted to human gene symbols, whatever the organism studied; row order is not kept.

Column: Table_1.XLSX-TCGA-BRCA-DESeq2
Caption: 3 different methods (DESeq2, random forests, EPS) and their respective gene signatures ranging from **1**  Top 20 genes and related survival p-values obtained with DESeq2, RF, EPS, fold changes  Click here for additional data file
Genes (18): BCHE, CLDN6, CSN3, DAPL1, DCD, GPR12, HPD, IL19, KRT13, MALRD1, MYO7A, PCSK1, PEX5L, PNMT, RHEX, SLC26A9, SULT1C3, TDRD12

Column: Table_1.XLSX-TCGA-BRCA-Extreme_Pseudo_Sampling
Genes (20): ARIH2, C9orf78, CRK, CTDNEP1, DAZAP1, DPH1, GNB1, HNRNPC, HNRNPU, HPS6, KHDRBS1, ORC4, POLR3E, RBM15B, RPUSD2, RUFY1, TAF6L, TARDBP, WRNIP1, ZBTB14

Column: Table_1.XLSX-TCGA-BRCA-Fold_change
Genes (14): CARTPT, CHGB, DCD, GABRG2, PCSK1, PNLIPRP3, PRR27, SLCO1B3-SLCO1B7, SULT1C3, TERB2, TMIGD1, UGT2B11, UGT2B28, XAGE2

Column: Table_1.XLSX-TCGA-LUAD-DESeq2
Genes (19): ALB, ANXA10, ARL14, BNIP5, HORMAD1, HOXA13, KLK6, LGALS4, MUC3A, MUC5B, MUC6, MYCN, PAH, PRSS2, PRSS3, SLC28A2, TCN1, TFF1, UGT2B15

Column: Table_1.XLSX-TCGA-LUAD-Extreme_Pseudo_Sampling
Genes (20): ACTR1A, ANP32A, CEP104, CTDNEP1, DAZAP1, DOLK, EIF2B1, FUS, GNB1, GPN2, HNRNPK, HNRNPU, HPS6, HTRA2, IK, MED11, POLR3E, RBM15B, TAF6L, TARDBP

Column: Table_1.XLSX-TCGA-LUAD-Fold_change
Genes (19): CT45A1, DEFA5, DEFA6, DKK4, FGF3, GAGE2A, GNAT3, GSX1, KRT33A, PAGE2B, PAGE5, PRB4, PSG3, PSG4, PSG5, PSG8, SOX1, WFDC12, WFDC5

Column: Table_1.XLSX-TCGA-UCEC-DESeq2
Genes (19): ADH1B, BNC2, CCL14, CCN5, CYP1B1, DPT, FLNC, JCAD, LMOD1, MYH11, NXPH3, PDE2A, PEG3, PI16, PRELP, SLITRK3, SPARCL1, TCF23, TNS1

Column: Table_1.XLSX-TCGA-UCEC-Random_Forests
Genes (20): ADAMTSL4, BNC2, CCDC181, DIPK1A, GLB1, GPRASP2, GSPT2, IDH2, IQSEC3, IRS1, JCAD, LIFR, MEOX2, MESP1, PAK3, SRP9, SSPN, STON1, TNS1, UST

Column: Table_1.XLSX-TCGA-UCEC-Extreme_Pseudo_Sampling
Genes (20): ACTR1A, ARL8A, C1orf174, CRK, CTDNEP1, EIF2AK1, HNRNPC, HNRNPH3, HPS6, HTRA2, LRRC47, POLR3E, RAB35, RBM15B, SMARCAL1, SPG21, STAMBP, TARDBP, TRIM39, YWHAE

Column: Table_1.XLSX-TCGA-KIRC-DESeq2
Genes (14): C1QL4, CPLX1, EGFL7, EPO, FIBCD1, FRZB, GAREM2, IL12RB2, KCNK7, MUC5B, SH3GL3, SLC1A6, TF, WNT5A

Column: Table_1.XLSX-TCGA-KIRC-Random_Forests
Genes (11): BBS5, CCDC174, COPG2, E2F4, FMC1-LUC7L2, KANK3, NEK10, TCP11, TMEM88, UBE2H, ZNF653

Column: Table_1.XLSX-TCGA-KIRC-Extreme_Pseudo_Sampling
Genes (20): ACTR1A, ARL8A, C9orf78, CRK, CTDNEP1, DAZAP1, DPH1, GNB1, GPN2, HNRNPC, HNRNPK, HPS6, HTRA2, IK, KHDRBS1, POLR3E, SMARCAL1, TAF6L, TARDBP, WHR1

Column: Table_1.XLSX-TCGA-KIRC-Fold_change
Genes (12): AMER3, BAAT, CASP14, CRISP3, DCAF4L2, KLK15, NMRK2, NR0B2, PAGE2B, PAGE5, PRSS38, RTL1

Column: Table_1.XLSX-TCGA-HNSC-DESeq2
Genes (20): ALOX15, ASPA, CA3, CIDEC, DCT, DLG2, FSD2, GPD1, KRT36, KRT84, MYLK3, MYOC, NRG2, PLIN1, PLIN4, PRB3, PRR4, SLC2A4, SMCO1, ZG16B

Column: Table_1.XLSX-TCGA-HNSC-Random_Forests
Genes (18): ASPA, CA9, CAB39L, CAVIN2, COLGALT1, DLG2, DPF1, ENTREP1, FGF14, H3C10, HNMT, HOXB7, HSD17B6, IL11, PPARG, SH3BGRL2, SLC27A6, SUCLG2

Column: Table_1.XLSX-TCGA-HNSC-Extreme_Pseudo_Sampling
Genes (20): ACTR1A, C9orf78, DENND10, FCF1, HARS1, HDAC3, HNRNPA2B1, HNRNPD, HPS6, INTS15, POMT1, RAB35, RABEPK, RNF38, SLC35A4, SLC71A1, SZRD1, TAF6L, WHR1, YWHAE

Column: Table_1.XLSX-TCGA-HNSC-Fold_change
Genes (14): APOA4, APOC3, FAM9C, FOXR2, H3Y1, HTN3, MUC7, NR0B1, SMR3B, SPANXA1, TRIM49C, TUBA3E, USP26, XAGE3

Column: Table_1.XLSX-TCGA-THCA-DESeq2
Genes (16): ABCC11, ACOT12, CXCL14, ECM1, ENTPD2, FSTL4, GJA4, LCN6, NAPSA, PRSS2, SCG5, SEC14L6, SFTPA1, SHISA6, TMEM215, TRIM36

Column: Table_1.XLSX-TCGA-THCA-Random_Forests
Genes (16): ELFN1, ETV5, FHDC1, FIBCD1, GOLT1A, MDFI, NPC2, PLXND1, PMP2, PRR15, SCG5, SMARCD3, THRSP, VIT, XKR5, ZNF548

Column: Table_1.XLSX-TCGA-THCA-Fold_change
Genes (12): DPRX, FDCSP, FOXR2, KRT85, MAGEA3, NKX1-2, SEMG1, SEMG2, SERPINA9, SLCO6A1, SOHLH1, SOX14

Column: Table_1.XLSX-TCGA-LUSC-DESeq2
Genes (18): ACVRL1, CLIC5, DLC1, EDNRB, EMCN, ESAM, FAM107A, HIGD1B, KANK3, LDB2, NOSTRIN, PTPRB, RAMP2, ROBO4, S100A2, S1PR1, SH2D3C, SPAAR

Column: Table_1.XLSX-TCGA-LUSC-Random_Forests
Genes (16): AK4, CCNE1, CELF2, CKAP2, CLDN5, FAM107A, FANCI, HOXA1, HSPB6, ICAM2, NMUR1, PAPSS2, PTPRM, SORBS1, TMEM163, TNFSF12

Column: Table_1.XLSX-TCGA-LUSC-Extreme_Pseudo_Sampling
Genes (20): ARF1, ASB6, CAMTA1, CRK, CTDNEP1, DDX41, GTF2H1, NIPA2, REXO4, SF1, SMIM7, SMIM8, SNX7, STAMBP, STK16, TAF5L, TARDBP, WHR1, YWHAE, ZC3H4

Column: Table_1.XLSX-TCGA-PRAD-DESeq2
Genes (18): ACSL6, ANXA13, AQP2, ATP13A4, CLDN2, EMX2, HOXB8, KCNJ16, MCF2, MFSD2A, PATE1, PATE4, PIP, SEMG1, SEMG2, SERPINA5, SLC26A3, SPINK2

Column: Table_1.XLSX-TCGA-PRAD-Random_Forests
Genes (15): APOBEC3C, CFAP65, CNOT7, CPLX1, HFE, MAT2B, NNT, PAQR6, RSAD1, SDHD, SLC25A45, SPATA6, TOR1AIP1, UCN, VPS37A

Column: Table_1.XLSX-TCGA-PRAD-Extreme_Pseudo_Sampling
Genes (20): ANP32A, ATXN3, C9orf78, CRK, DYNLL1, EWSR1, HARS1, HNRNPA2B1, HNRNPK, HPS6, LRRC47, MRPL19, PHF23, RBM15B, SMARCAL1, TAF6L, TARDBP, TIAL1, WHR1, YWHAE

Column: Table_1.XLSX-TCGA-PRAD-Fold_change
Genes (13): ADGRG7, CPN1, CT83, FGF4, GLRA3, MAGEA12, MAGEA3, MAGEA6, OR1N2, SCRT2, SLC17A4, SLC6A18, UGT1A8

Column: Table_1.XLSX-TCGA-COAD-DESeq2
Genes (18): ABCG2, AQP8, BEST4, CA1, CA2, CA7, CLCA4, CLEC3B, GUCA2B, HSD3B2, MS4A10, OTOP2, SELENOP, SLC25A34, SLC51B, SLC6A19, TMEM72, TMIGD1

Column: Table_1.XLSX-TCGA-COAD-Random_Forests
Genes (17): AHCYL2, CALCOCO2, CBLN2, CHP2, CPT1A, DHRS7C, EGFL6, ESM1, GDE1, IFT56, PGCKA1, PRELID3A, PRKACB, SELENOP, SLC25A20, SLC25A23, XPOT

Column: Table_1.XLSX-TCGA-COAD-Extreme_Pseudo_Sampling
Genes (20): ANP32A, C9orf78, CEP104, CRK, CTDNEP1, DAZAP1, DOLK, FBXW4, GNB1, HNRNPA2B1, HNRNPK, HNRNPM, HPS6, RBM15B, SMIM7, STAMBP, SZRD1, TAF6L, TARDBP, WHR1

Column: Table_1.XLSX-TCGA-STAD-DESeq2
Genes (14): ALOX15, CEL, CHGB, CLPS, GNG4, IDO1, IGF2, KIF1A, OBP2B, PLA2G2A, SEPTIN3, SLIT1, TDRD9, XKR7

Column: Table_1.XLSX-TCGA-STAD-Extreme_Pseudo_Sampling
Genes (20): ACTR1A, C9orf78, CRK, CTDNEP1, DAZAP1, DOLK, FUS, GNB1, HNRNPA2B1, HNRNPU, HPS6, HTRA2, IK, MED11, MMS19, RBM15B, RTCA, SPOUT1, SZRD1, TARDBP

Column: Table_1.XLSX-TCGA-STAD-Fold_change
Genes (15): BPIFA1, CAPN14, CRNN, DYNAP, GBP6, KPRP, KRT4, KRT78, KRTAP3-2, MAGEA4, MUC21, SLURP1, SPRR3, TGM3, TMPRSS11B

Column: Table_1.XLSX-TCGA-LIHC-DESeq2
Genes (18): ADAMTS13, ALPI, BMPER, CCL23, CETP, CFP, CPEB3, CRHBP, FGF23, FIBCD1, LYVE1, MARCO, NTF3, OIT3, PVALB, S100P, STAB2, TENM3

Column: Table_1.XLSX-TCGA-LIHC-Random_Forests
Genes (18): ANGPTL6, CEP131, COLEC10, COXFA4L2, CPEB3, GABRD, MAP2K4, MXD3, NHLRC2, NOX4, NVL, PHACTR3, PLXDC1, PTH1R, RAD54B, RSPO3, THBS4, TUBE1

Column: Table_1.XLSX-TCGA-LIHC-Extreme_Pseudo_Sampling
Genes (20): ACTR1A, CAMTA1, CCDC92, CRK, HNRNPC, HNRNPD, HNRNPH3, HNRNPM, HTRA2, IST1, MRPL19, OSGEP, PPP2R2D, RAB4A, RPF1, RTKN, SLC38A10, TBP, TRAPPC4, ZNF777

Column: Table_1.XLSX-TCGA-LIHC-Fold_change
Genes (15): CEACAM7, CRYBA2, CT47B1, CTAG2, DNER, GAD2, GAGE2A, KLK3, PAEP, PAGE1, PAGE2, PAGE2B, PAGE4, REG3A, STRC

Column: Table_1.XLSX-TCGA-KIRP-DESeq2
Genes (16): ALDH3B2, APOA2, ATP2C2, FSTL4, IL6, LYPD3, NCCRP1, PLA2G2F, PROM2, PSCA, RHOV, S100P, SDCBP2, TMPRSS4, TNS4, UPK2

Column: Table_1.XLSX-TCGA-KIRP-Extreme_Pseudo_Sampling
Genes (17): C9orf78, CUEDC2, DOLK, GNB1, HNRNPU, HPS6, HTRA2, MED11, MMS19, ORC4, RNF25, RXRB, STAMBP, TAF6L, TMEM18, YWHAE, ZNF777

Column: Table_1.XLSX-TCGA-KIRP-Fold_change
Genes (16): ADAM18, ADGRG7, CCDC197, CPLX2, CTAG2, ERVV-1, FABP7, HHATL, HHIPL2, NKX6-1, PAEP, PAGE1, PNLIPRP3, RAX, SIX6, TMPRSS11A
